Paper: PMC7221450
Gene lists read by software from the paper's tables and supplementary files (Rummagene). Names were converted to human gene symbols, whatever the organism studied; row order is not kept.

Column: CAM4-9-3551-s001.docx-2-Ensembl_ID; CAM4-9-3551-s001.docx-2-HGNC_symbol
Caption: the log‐transformed expression level of these 23 genes with log‐transformed growth rate (see Table **S3**)  Tables S1‐S5‐Figs S1‐S4‐Data S1  Click here for additional data file
Genes (18): LYNX1, MYLK4, NFXL1, SAAL1, PUS1, SLC15A3, SHISA4, ZNF215, CTSO, NDST1, PEA15, PAICS, VCAM1, RSRC2, RAN, GABPB1, PRIM1, ARL8A

Column: CAM4-9-3551-s001.docx-3-Hgnc_symbol
Caption: the log‐transformed expression level of these 23 genes with log‐transformed growth rate (see Table **S3**)  Tables S1‐S5‐Figs S1‐S4‐Data S1  Click here for additional data file
Genes (128): PSMD9, CHAF1A, SMC4, PGD, CKS1B, ALAS2, RPA3, APOBEC3B, ADAMTS13, GTPBP2, TACC3, KLF15, GYPA, CCNB1, ARID3A, HMGB2, TYMS, TROAP, RHD, NCAPD2, CENPU, MCM4, EPB42, PCNA, PPIH, NUP210, CDCA8, TIMELESS, SHCBP1, DDX39A, LBR, KIF2C, BPGM, ESPL1, FEN1, MCM3, LIG1, FOXM1, TFDP1, TCF3, RPIA, MIS18A, AURKA, KIF4A, KIF20A, RFWD3, RFC4, HMGN2, DNAJC9, PF4, MELK, TOP2A, NCAPG2, CENPA, FBXO5, CKS2, MCM2, CKLF, PTTG1, DTL, LMNB1, TRIM58, SPTA1, TPX2, KIF22, MCM6, GINS1, SNRPD1, GYPB, NFE2, NUDT1, SNF8, KLF1, ASF1B, TRIM10, CCNA2, TSPO2, RACGAP1, RHCE, LSM6, POLE2, MICB, CDC20, H3-3A, MCM7, CDT1, HMBS, AURKB, RFC3, PCLAF, CDC45, RPP30, PPBP, TAL1, NSD2, OIP5, TRMT5, BIRC5, AHSP, CDKN3, MCM5, GTSE1, LYL1, CCNB2, ZWINT, VRK1, NCAPD3, FBXO7, NUSAP1, CDCA3, KEL, RHAG, PRC1, UBE2C, PLEK, GINS2, NUP37, FECH, BUB1B, RAD51AP1, GATA1, MAD2L1, ORC6, MKI67, SNRPB, SRSF2, CDCA4, RRM2

Column: CAM4-9-3551-s001.docx-3-Ensembl_gene_id
Caption: the log‐transformed expression level of these 23 genes with log‐transformed growth rate (see Table **S3**)  Tables S1‐S5‐Figs S1‐S4‐Data S1  Click here for additional data file
Genes (128): RRM2, PCNA, MKI67, APOBEC3B, NCAPD2, LSM6, CHAF1A, CDCA3, CDK1, SNRPD1, HMGB2, BIRC5, TROAP, RFC3, TFDP1, FEN1, DDX39A, SPTA1, NUP37, HJURP, PSMD9, CKLF, MCM6, NFE2, TACC3, CENPA, MICB, PCLAF, PTTG1, MAD2L1, ESPL1, LYL1, CKS2, RHCE, TIMELESS, KLF1, ASF1B, BUB1B, BPGM, ARID3A, SHCBP1, TOP2A, TCF3, RPIA, TPX2, SMC4, TSPO2, DTL, VRK1, ZWINT, GYPB, GTPBP2, CCNA2, LBR, MCM2, CDC20, RAD51AP1, RHAG, RACGAP1, CENPU, FBXO7, CCNB2, H3-3A, MELK, RPP30, FECH, AHSP, GINS1, GINS2, GTSE1, LIG1, CDC45, MIS18A, ORC6, RPA3, CCNB1, ALAS2, HMGN2, CDCA8, NUP210, PRC1, KIF20A, AURKA, KIF2C, NCAPD3, AURKB, TYMS, CKS1B, GYPA, NUDT1, DNAJC9, FOXM1, RHD, POLE2, NCAPG2, PF4, ADAMTS13, RFWD3, HMBS, FBXO5, KIF22, NSD2, CDKN3, TAL1, LMNB1, TRMT5, CDCA4, MCM7, CDT1, TRIM58, MCM5, KIF4A, MCM3, EPB42, PPBP, KLF15, PPIH, SRSF2, UBE2C, SNRPB, GATA1, OIP5, PGD, RFC4, PLEK, SNF8, MCM4, NUSAP1
